Paper: PMC11341278
Source: Rummagene, which extracts columns of genes from supplementary tables. Genes are given as human symbols even where the study used another organism, and not in the table's order.

Column: bbae414.nxml-Table_3-Artemisia_annua
Genes (15): ADH1A AHR CD86 CDH1 EGFR EIF6 IL2 MC1R MYC NOS3 NR3C1 PLB1 STAT3 TLR4 TRPM8

Column: bbae414.nxml-Table_3-Unnamed_3
Genes (15): AHSA1 CHRM2 CHRM3 GCLC IL18 MYC NQO1 PLB1 POR PPARA PRSS3 PSMD3 RHO SLC2A4 SOD1

Column: supplemental_materials_file_2_bbae414.xlsx-Sheet1-target
Genes (10): ACHE ADH1A BCL2L1 ICAM1 IL6 MAOA MMP2 PLB1 RELA TLR4
